Paper: PMC7464558
Source: Rummagene, which extracts columns of genes from supplementary tables. Genes are given as human symbols even where the study used another organism, and not in the table's order.

Column: jcm-09-02680.nxml--Target
Caption: TAMs and/or MDSCs have been designed and launched to treat patients with prostate cancer (**Table 2**)  Clinical trials of agents targeted at TAMs and/or MDSCs in prostate cancerIL-6JAK1/2STAT3CSF1RCCL2CXCR4S100A9BTKIDO
Genes (8): BTK, CCL2, CSF1R, CXCR4, IDO1, IL6, S100A9, STAT3
